Paper: PMC4238987
Source: Rummagene, which extracts columns of genes from supplementary tables. Genes are given as human symbols even where the study used another organism, and not in the table's order.

Column: pntd.0003263.s002.docx-0-Gene
Caption: of all primers and 12.5 nM concentration of all probes (For list see Supplemental **Table S1**)  Primer-Probe sets used in this study. A list of sequences of the primer and probe sets used in the paper. Probes were modified by 6-carboxyfluorescein (56-FAM) on the 5′ end and Iowa Black Quencher (3IABkFQ) on the 3′ end. The dyes also contain an additional internal quencher (ZEN).(DOCX)  Click here for additional data file
Genes (29): CCL1, CCL17, CCL18, CCL2, CD14, CD209, CD22, CD3D, FOXP3, GAPDH, IFNA1, IFNA8, IFNB1, IFNG, IL10, IL12A, IL12B, IL13, IL17A, IL18, IL1B, IL1RN, IL21, IL22, IL23A, IL27, IL4, IL6, TNF
